Source: Rummagene, which extracts columns of genes from supplementary tables. Genes are given as human symbols even where the study used another organism, and not in the table's order.

Genes (20): ZNF804A DNASE1L3 FAH OR5H14 MERTK INPP4B PHYHIPL CCL28 BCHE DLGAP1 OR5K4 RGS2 TNFRSF9 ABHD6 KDM5B PAG1 FARP1 PTPN14 GLIPR2 PEX5L
Column: tp2016179a.nxml--Gene_transcript
Caption: Gene 2.1 ST arrays (See the 'Materials and methods' section; step #2, Figure 1a). **Table 1**  Genome-wide transcriptomic profiling comparing individual LCLs with high vs low Aβ1 –42 sensitivities (eight LCLs in each group; Affymetrix GeneChip Human Gene 2.1 ST arrays)DNASE1L3ABHD6MERTKPEX5LFARP1LOC728419OR5K4FAHZNF804ATNFRSF9RNU6-55OR5H14RGS2KDM5BSNORD116-13CCL28INPP4BPTPN14TRNAU2SNORD45CPHYHIPLDLGAP1ANKRD20A11PPAG1SNORD116-18GLIPR2BCHE

Paper: PMC5315547
